Paper: PMC12049415
Source: Rummagene, which extracts columns of genes from supplementary tables. Genes are given as human symbols even where the study used another organism, and not in the table's order.

Column: 41419_2025_7694_MOESM1_ESM.docx-1-Genes
Genes (11): BAX CDKN1A DRAM1 FAS G3BP1 GAPDH RRM2B SERPINE1 SHISA5 TP53 TSPYL5
